Paper: PMC5073992 (part 3 of 4)
Gene lists read by software from the paper's tables and supplementary files (Rummagene). Names were converted to human gene symbols, whatever the organism studied; row order is not kept.

Column: 12859_2016_1219_MOESM5_ESM.xlsx-HNSC-NodeName
Genes (2086): ATPAF1, KCTD11, A2ML1, DHTKD1, CHRFAM7A, SLC22A3, SP140L, PDCL, SLC17A5, ZSCAN2, UBE2R2, PHF10, ALS2, CPD, IL1RAP, KIAA1549L, RNF166, DENND1A, GAS7, CENPL, AGMAT, CDCP1, HSD17B4, PIK3R3, FCF1, TAF1A, PPP2R3A, AKAP7, DCUN1D5, AGPAT4, ZFPL1, LMAN1L, SLC9A5, SACK1G, PHF12, PRDX3, SIPA1L2, RAB3A, TTF2, NOS1AP, MND1, FAM89A, ANGEL2, RAB43, RNF144B, SRGAP2, RAB38, TET1, CRYBG2, NACC2, PDE6B, NONO, NOC3L, DNA2, GGA2, PI4K2A, MICALL1, LIMK2, MTERF2, TP53, TMF1, VIT, PMM2, PFN2, MYO1E, TXNDC16, PPAT, PEX19, ENOPH1, ZNF396, CFHR3, SRCIN1, ZNF239, TOLLIP, CXCR4, FJX1, LMTK1, CDT1, PTGR3, TSHZ3, TMEM63B, HAUS3, SHISA5, KLK5, CLSPN, MAP9, NSMF, ZSWIM8, MYOF, PPP1R13L, SEMA3C, SLC35F2, FZD9, FGF14, PAM, DNER, ADIPOR2, ARSG, ZWILCH, PCDHA10, ARNT2, SCG2, ALDH3A1, MSR1, FBXW2, NUBPL, KDM2B, KCNMA1, ZNF620, PARD3B, NOD1, ESCO1, GDI1, NSL1, DBT, PTCH1, SCP2, SKA3, TRAFD1, YAF2, EPHX2, PLPBP, CDS2, APLP2, PABIR3, RAB11FIP3, PHYHIPL, CCDC25, KCNA1, ATP6V0A2, CIRBP, FILIP1L, SACS, FAM107B, MFF, DTX3L, PMF1, TRAPPC14, PTAR1, NR2C2AP, FBXO2, PKP1, BUB1, DGKA, CTH, MCM10, NPTXR, TTLL12, ANLN, TMEM184A, KANSL1L, MEN1, HYOU1, DAZAP2, KCTD20, PIAS2, ZNF329, SLC38A6, CACNA2D3, STAU1, VAC14, RAB6B, STK24, ENPP5, H2AZ2, RPA2, SMIM19, MGME1, UNC119, LYPD3, ARHGAP11A, PDHA1, DNMT3A, PAK1IP1, ABCC10, ARIH2, FBXW8, RRM2, AUP1, MTMR4, TESK2, FGFR3, KIAA0319L, EML4, ZSCAN26, PDE3B, EGFL8, BTK, ARCN1, EPS8L2, SINHCAF, NCS1, NRSN2, C22orf39, SH3RF2, CEP15, PRKAR1A, LHPP, SNRNP200, RABEPK, SLC45A4, CCSER2, DENND4A, TNFRSF21, DHX37, ADAM12, CCNK, MAP2K7, RPS6KA5, FBXO21, TMEM92, SPON2, CAV3, EXOSC3, MBTPS1, NR3C1, WNT7B, CAPZB, RASAL2, HOOK2, STK4, RUFY1, LONRF2, PLPP2, ZSCAN22, ZNF527, KLHL18, DDX31, NAA50, NPC1, SNCB, FSIP1, HES2, MFN2, GABBR2, PITPNM2, NCBP2, NT5M, RCSD1, CASP2, ABRACL, GALNT6, ASPHD2, ABCC5, MYOG, MAPKAPK3, FAM174B, GNA12, SEMA4B, MOCS1, CDK1, RNASEH2A, INSR, CTDSPL2, CYCS, N4BP2L1, ZNF740, PDS5B, ZNF665, ERBB3, FLNC, ZNF454, ASF1B, ABHD10, FBXL19, LZTFL1, ZNF611, DIPK2A, CBX7, MTMR2, SPATA33, ZNF684, BUD13, SPIN3, ETNK2, RCBTB2, PURB, ZNF792, KIAA1549, TRIM9, NUMB, LPIN1, RANBP17, RHBDD1, ITPKB, TBL1X, NALCN, MGAT4A, LMO4, TMEM150C, SLC8B1, GRB2, GRAP, FEM1C, AHNAK, PRC1, AP1M1, FAM53C, SLC46A1, SH3BP4, PCMTD2, MBNL2, GNAS, STARD7, ZNF473, PCCB, RAVER2, NLN, CSNK1D, CTLA4, DRAM2, ST3GAL3, KIF14, PARD6G, MFAP2, CD276, TUBB, ADAMTS14, ATMIN, AVPR2, KIAA0513, MXD4, ZNF33A, MTERF4, RFTN1, RNF152, HDGF, ARAF, L3MBTL3, ST6GAL1, BNC1, MCM4, MPZL2, CENPU, SP4, ZBTB42, LMNB2, SALL2, CLCA2, DCLRE1C, TPM4, MCM9, GPR39, ZNF471, ELF5, GINS4, NPM1, MGAT2, CENPT, SLPI, PINK1, SLC44A2, RNH1, STOM, F2RL1, ENOSF1, PDK3, RUMY4, MAGI2, CECR2, CHCHD6, FIGNL2, ALDH4A1, RFX7, RFLNB, GLOD4, MMACHC, SLC7A2, WDR19, SH3TC2, SLC25A15, PATZ1, IGFBP3, TAF1, ZNF621, COX11, PLK1, GABRB2, STIMATE, ZFAT, FERMT1, ALG1, ICA1, DNAJC3, OSBPL1A, RUMY1, ATAD3A, PLD6, DUSP28, MCL1, SGK3, UCN2, SHMT1, WDSUB1, PTTG1IP, CNKSR2, DSG2, RSBN1L, LIAS, GGPS1, REEP2, SLC6A9, ZC3H18, ABCD2, GSR, ANKIB1, TREM1, MYO16, HMG20A, ALDH1A3, WASL, ERI2, LRPPRC, TMEM229B, UNKL, WDR37, TGIF1, CNTF, ZNF45, MINDY1, DIP2A, DQX1, PPT1, LRRC27, PLXNB2, PCGF6, ZNF367, SLC37A2, TLE4, SPRR2E, CACNB3, BLTP3A, VIPR1, OSGEPL1, MESD, PC, CNBP, CSE1L, PLEKHB1, IRAK1BP1, ITGAM, NRBP1, INPP5D, SHCBP1, SLC25A40, TOMM70, NDUFB5, PDIA3, HNRNPA3, RFX2, TMT1A, DLL1, ZNF559, B4GALT6, NDUFS1, FUT4, ZIC2, AKNA, SPATS2, HP1BP3, ZFHX3, PLEKHM2, TASOR, HFE, DAP, CPT1B, WFDC5, HYLS1, CD151, CCDC69, TCAIM, MAP3K14, PGM2L1, MESP1, EDIL3, RAD17, SQOR, IGSF9B, PTPN9, L2HGDH, SEMA4F, ICMT, PPARD, GNG7, GDF9, LPAR3, KLC1, AMPD3, AURKA, ZNF502, FAM117A, CNST, SERHL2, CCNI, RCHY1, DAG1, CUL2, MYO18A, CNNM3, NAGA, EIF2AK1, DDX18, VAPB, WNK3, RAPGEF3, TAPT1, ACTC1, RNF114, CD36, ELP2, ITGB4, COL19A1, MAGED4B, GOT1, PCBD2, YPEL1, PRRC1, DGCR8, SCAMP5, CHCHD7, GOSR1, TMED2, PWP1, RUMY2, ZNF22, STRBP, WDR17, C17orf75, RBBP4, DIPK1B, DDAH1, UTP14C, NDUFC2, QRICH1, SNUPN, SLC25A24, TIMM21, CHMP1A, NDFIP2, ASAH1, EIF2B5, GPSM2, PDSS2, ACOX3, SPAST, NOL6, USP5, C3orf70, TMED10, KRT6A, STXBP4, NHLH2, AP3S2, DHFR, ZCCHC8, SLC15A4, TNFAIP8, TBC1D22A, DUSP15, RFFL, ST6GALNAC6, KIF2C, SLC39A13, KIF4A, ZFP3, NEMP2, IL20RB, RIMS4, BARD1, WDR76, PDIK1L, PHF8, ZNF875, SSX2IP, FBXW9, TMEM9B, ACTR8, RNF26, TRIM34, FDX1, CNNM2, ANTXR2, ALDH7A1, SLC60A1, LIPE, GJD3, BRPF3, ZNF853, KRT5, BSN, CHRNG, ELF1, CYP4F12, COXFA4, GPAM, ZNF652, ZNF280D, SH2D4A, NDEL1, AK2, PNPLA7, KALRN, HGSNAT, DGKG, ZNF667, SEC61A1, ECE2, HJURP, ASPH, PHLDB2, DGKH, ABCC1, DCLRE1A, XPR1, MMP14, PDLIM1, PRODH, IKBKB, PPP2R1A, LMO3, CYP2U1, WDR46, TYMS, APP, NUDT17, ALDH1L1, RAD18, CCDC126, KCTD7, FXN, VPS26B, NPTN, RSBN1, MDFI, CD302, KIF11, RPS6KA1, CYSRT1, MYEF2, SUSD5, TRAIP, DISC1, MTNAP1, INTS7, NUDT3, BTG2, UBXN2B, FZD5, PRKRA, TMEM79, TP73, FRAS1, PIPOX, MTBP, DVL1, ETV5, ZXDA, SUMO3, ZNF639, AQP10, OPHN1, TMEM161B, ATXN3, TADA1, HSD17B1, RAB11FIP5, ARL2BP, SLAIN2, SLC30A5, MRTO4, TENT5B, GCSAM, CYP39A1, ATAD2, GTSE1, SEPTIN4, RGS3, IL2RB, CD2, ZBED4, CDIN1, MAFB, RAD1, PLEKHN1, CAMSAP3, KSR1, GP1BA, CAVIN3, KIF5A, INPP5J, NMUR1, FBXO5, KIF13B, GMIP, TRMT61A, SUCLG2, DNAH5, SFXN2, BOD1, ITGB7, CD59, PLGLB2, VMA21, HTATIP2, ECT2, CLEC2L, SNRPD3, C16orf54, FBXL17, HK1, PARP8, FOXD3, SHQ1, LRPAP1, MYO1D, GPRC5A, ARRB1, SLC25A30, CROT, RBM34, ASNSD1, CCM2, ZNF76, CDK8, CASK, MTHFR, RAD51, SLC7A1, RPS6KL1, XTBD1, LYRM7, CYB5R1, SKA1, CNOT6, LPAR5, CISD1, OSBPL6, PTEN, DNM1L, MVB12B, CD44, SNPH, OPTN, RNF157, PDE5A, LMBR1, HYCC2, HIP1R, ANKAR, ERI1, FURIN, IL11, PCARE, RFC3, PLXNB3, GDF11, DMKN, MAB21L4, SKA2, ZBTB37, ZNF282, PLD2, SASS6, SLC27A4, SP1, SH2D5, ZNRF1, FZD3, TGFB1, YIPF5, CC2D1A, SOX6, TRIM37, TM4SF19, TSC1, XKR4, NUCKS1, ZNF564, DNAJC22, PYGB, ZNF507, RAD54L, XYLT2, C10orf67, SCLT1, STRIP1, AOPEP, MSH2, TRIOBP, CILK1, APCDD1L, TENT2, EPN1, DSC3, CCN4, RBMXL1, NAA15, CCNG1, PCDH7, GALNT10, PSME4, ZNF670, MLXIP, AMT, CDADC1, BGN, TMEM201, ZSCAN12, FAM120A, ZNF808, CYTH1, UBAP2L, NECAB1, INAVA, FDXACB1, DACH2, PLAG1, ZNF326, RUNX1, HNRNPH1, TAX1BP3, RNF149, ZNF10, STAG2, ECPAS, HS2ST1, DUS2, CEP68, GRSF1, TRA2B, FBRS, S100A12, UCKL1, CPSF7, ADA2, TRIM32, GIN1, CHPT1, C1QTNF6, PVR, MCOLN2, SCCPDH, SAMD12, SV2B, ZNF585B, PDAP1, ZNF585A, FAM110C, DNAAF19, GPR137C, RUFY3, ZNF225, GINS1, SLC25A43, KLHL6, MCPH1, FUBP1, TRIM29, DENND2D, HTATSF1, KLHL32, SF3B3, SLC45A1, ABHD12, PHF21B, APH1B, SHOC2, DSG3, PPIF, CIB2, PGF, SELENOI, PIM1, DDOST, TMED5, PCK2, MARCKS, C1orf21, PMEPA1, SH3BP1, PRKCE, DNAJC9, RTL5, ST14, C2orf68, PYCR3, RGS12, MICAL2, FGF13, GPN3, CHL1, DBF4B, PAPOLA, NIBAN1, ZNF276, ATP6V0D1, TDRD7, MLF1, SNX13, C6orf141, UBL4A, IDH3A, VDAC3, SRGAP3, DCBLD1, ARRDC2, SNRNP40, ZNF483, MAP3K20, MINK1, TMEM25, ATP5F1B, CCDC28A, SPPL3, BRCA2, CASC3, NHSL3, ARHGDIG, PAQR4, PACSIN2, TRPM4, ARSD, CCNE2, CBS, ARGLU1, RBM38, PXYLP1, POFUT3, MRPL19, VAMP7, RADIL, CMTM4, HNRNPLL, NR5A2, TNKS, SLC38A12, MAN2A2, CC2D1B, SPRED2, FRZB, SLC45A3, EZH1, CAB39, MTMR12, IKZF4, PTPRK, RPN2, TMEM52, MSI2, RBMS1, PIANP, NOS1, ALDH5A1, SLC29A2, HOOK3, BRD3, RCOR1, USP30, TFCP2L1, EPAS1, CCDC50, UCK2, ILRUN, PSMC5, MN1, HMGN1, SLC16A2, ATP10D, RSPRY1, COL9A1, SYNGR3, FRMD1, ZNF518B, PABIR2, CIBAR1, IGDCC4, F5, NRL, DNMT1, MAPK7, PLEKHB2, NAIP, PTGR2, PPP2R2A, GTF3C3, EEPD1, AGAP4, ITPRIP, NIFK, RTKN2, PEA15, NOL8, SLC35B4, CDKL3, TNC, ZNF362, UQCC6, FARP1, MAD2L1, APBB1IP, DCLRE1B, ENKUR, AGTPBP1, COXFA4L3, SP100, TTC28, THSD4, SMIM3, PRMT2, MAP2K4, FOXJ2, SLC25A3, SURF4, BCL2, ERG28, SMS, LAMA5, LIMD1, DHX40, SLU7, P4HB, TRIM24, SLC30A9, ZNF470, SLC37A4, ITGAE, SCD5, DBNDD2, QPRT, POLD3, ANKRD26, EXO1, SNRNP48, ASB9, NNT, OCRL, PCSK7, PRP4K, KYAT3, ORC6, SEC62, MIPOL1, MFAP3, NUP43, CEP57, SACK1A, ZNF181, RBM17, KLRG1, DOK4, NAALADL2, APBB2, LMBR1L, IRS1, CKB, SCAMP4, HOXA1, DYRK1A, CYB5R5, C5orf22, RPL36A, NEIL3, SYT6, ALG10B, POC1A, ATN1, GAS2L1, ZNF280B, TES, NCOA3, MRE11, APOE, CBLL1, DBR1, GMCL1, CDC23, KDELR2, NID1, ADISSP, PPP1R9B, HAUS5, MAPK9, TIRAP, TTYH2, PTGFRN, PDZD2, TRIL, KIF18A, RPP14, NOB1, ARB2A, TTLL4, MCM6, WDR12, DEFB1, BNIPL, SLC35F1, PSMC3IP, ATP8A1, RIC8A, GPR180, NR1H2, PAK5, RPRD2, NCLN, RAB22A, FTSJ3, OSGIN2, SUPT3H, PLCB1, TMED4, MITF, RTL8A, CAMKK1, GCC2, SLC22A15, FCRL6, SLC16A12, CCNI2, PHLDB1, ZDHHC23, NELFCD, PITX1, TBL1XR1, NDUFA7, CEP63, RCOR2, SLC47A1, SPCS2, PCDH1, TMEM192, DUSP18, WSB2, PCGF5, TECPR2, C4orf46, STX6, SLC25A13, B3GNT9, ATP6V0C, NECTIN3, GLCE, CDCA5, CDC25A, PLEKHA7, MYBL2, PLSCR3, RGS6, PRXL2B, ARSK, NKPD1, MAPK4, TRNT1, IL4R, MERTK, DNAJC27, PLD5, THEM4, RBFA, PTPRN2, RAD51AP1, CEMIP, SPNS1, RNF40, INPP4B, GPR107, CAT, MYBPH, FREM2, ZNF177, STMN1, PPP1CB, EIF4EBP2, NCOA1, ARMCX3, GHDC, ZKSCAN2, AUTS2, LIFR, TMCO1, COL21A1, MEST, CAMTA1, LIN52, PTGDR2, GDPD1, EYA2, WIPF3, RAB10, CBFA2T2, GRIP2, ARL17A, AURKB, C15orf61, RASGEF1C, NBEAL2, PSKH1, TIMM44, WDR62, SNX24, ADAM32, SLC25A23, SEMA6D, ANKRD13D, ZNF709, GCNT2, GFM1, ZNF14, MBNL1, TRIM52, EPB41, BCOR, POLDIP3, PIP5K1B, ACTL6A, HMOX2, UBE3B, PPP1R3B, TTC8, COQ3, DPY19L4, MKI67, SNAP47, NEK2, HS3ST3A1, P4HA3, SEPHS1, UBE2D2, RAB5B, INTS4, ATAD5, SEMA3A, ZC4H2, THEMIS, CYC1, THOC3, AMPD2, ITPKC, FGF11, EDRF1, SLC38A2, CHEK1, AARS2, KREMEN1, GCSH, ABCA3, FAM149B1, PHIP, ITGA5, CAVIN1, GNB4, SYT15, ZNF512, FBLIM1, LIG3, EFS, CLMN, GCDH, CLCC1, MEIOC, ASTN2, MTR, NSMCE4A, SLCO3A1, ANAPC16, STUM, P3H1, KCNK6, EEIG1, FBXO25, KLK12, RAE1, BCR, UBXN2A, ARK2N, DIS3L, POLR3H, FYCO1, MRPL30, CMIP, RAB31, CNOT12, SASH1, USP9Y, SLC9A2, LURAP1L, LRP3, HS3ST5, BTNL9, MASP1, RORA, TUBG2, KIAA1143, BRCA1, PLCB3, SLC11A2, E4F1, PBX1, MCF2L2, MAP1B, FMO4, TCF7L1, ATP5F1C, TBC1D2, ATAD2B, HNRNPL, RBP1, SORT1, MTMR3, LRRC4, ANK3, PRSS21, CYTH3, BRWD1, WDR7, TMEM218, ZNF594, CTDP1, TMEM132E, HLCS, ABI2, SYT7, POLA1, FBXL2, CLN5, VAMP1, CX3CR1, IL21R, AIDA, DCTD, ZNF91, TTC19, EIF4A2, ELL2, SLC31A2, RRAGD, MPP2, STOX2, FUT1, ZDHHC3, PTMS, RHOA, PRR11, RSL1D1, BMPER, NUDCD1, CNR1, TPR, IGSF8, DYNC1I1, CDH23, ZNF598, CYP20A1, PCBP2, GGCX, FBXO10, PARP16, NAA25, VPS37D, THEM6, HRH1, TBC1D4, GPSM3, SARM1, ZNF599, UNK, MAN1A1, N4BP3, RALGAPA2, PTPRJ, HSPA12A, ELAC1, ID4, KLHL23, FAM76A, ADAM17, TXNRD1, KMT5A, TMPO, XK, RALGPS1, ADAM22, PIM3, PPM1G, SUDS3, DIO2, TM9SF2, USP6, RBBP9, ZNF529, SCG5, HDLBP, MEDAG, TFEC, PHLDA1, ADAM23, PAICS, MPHOSPH8, TSPAN18, LBR, PGCKA1, KIF15, DEPDC4, CENPO, RSRC1, ARAP2, HSP90B1, SMTN, BAZ2A, ACVR2B, REPS2, L1TD1, ZNF536, RMP64, FAM241B, EFNA5, IVD, EFTUD2, ZNF33B, KCTD21, BASP1, ZNF385A, RDH14, RFXAP, PRTFDC1, RMND5A, WDR91, ATR, ZNF48, LUC7L, LPAR2, UNC13B, GTF2IRD2B, BCL9, PLB1, CDKN1A, CDC42EP3, TMEM268, TBC1D9B, SMARCD1, SMPDL3B, ATF6, PDE1C, DHX32, STAMBPL1, MGA, SPTBN4, DCP1A, C17orf58, TPRG1, TCEA3, OPN3, GTF2H1, TMX1, FGF1, PAQR8, FAHD2A, FRAT1, ZNRF3, SHANK2, LRP1B, ZNF438, CDC42BPA, CHPF, CPEB3, PUM2, PDCD2, CDC14B, FERMT3, ZNF552, WDR5, PNKD, PKDCC, FOXK2, TMEM38B, SETD9, TMEM87B, SH2B3, SPOCD1, DELE1, MIA3, SERPINB8, RNF2, CDKAL1, ESR1, TSPAN6, MAPK8IP1, WDTC1, NIPSNAP2, IVNS1ABP, IFFO2, FECH, ESS2, PLCG2, SERPINH1, WWC1, GNPTAB, CARD14, PRRG1, NFIB, EYS, ZNF501, ACADL, GPR137B, FGF2, LAMB3, KCNS1, MAP3K11, CCDC125, DCN, SLC7A5, RTL6, CKAP4, SESN2, OTUD3, PLA2G4C, OGDHL, DLL4, USP6NL, MRPL35, HS6ST1, ZNF24, NEK1, GATAD2B, RBM19, CNTNAP2, MLLT6, ALG10, HMGXB3, SPRR1B, PERP, TBL2, SMARCC1, MDH1, PRKCD, CAPRIN1, SERINC2, NAP1L2, CHRDL2, ZBED1, PENK, FBXO27, GPR78, TRIM4, NRP2, SETD5, ENG, BCKDHB, LEMD2, EEIG2, BMI1, TMLHE, HPS1, SHROOM3, KCNA6, CDK19, OPA1, ARL1, FANCA, APH1A, SPC25, FANCB, SAMM50, ZDHHC9, NEDD4L, TMED7, POMGNT2, BAIAP2, TMEM170B, AMZ2, TOP2A, AHI1, WDR35, KIAA0040, LYSMD4, GTF2IRD2, RPA1, HMCES, PTCD3, GIPR, ABCD1, CAVIN4, RAB9B, OLFM1, EPHA4, CYP8B1, AP1AR, PFKFB2, NOX4, FANCD2, UQCRB, TRIM26, CAPRIN2, TANC2, GNB1L, ZNF704, XBP1, SYVN1, DZIP1, OSBPL3, TRIM68, MTMR10, MTAP, CKAP2L, SIRT5, ZBED3, BRMS1L, CNTN2, BTRC, OTUB1, UBQLNL, RSPO1, HGS, EXOC6, CCDC177, MOV10, GPD1L, EIF4E3, CNTD1, DRC4, SLC4A7, SMC2, STIM1, VPS53, GOLGA7B, SCAI, SBDS, CELSR2, ROBO2, ADGRG3, GPAT2, FAM120B, NT5DC1, POLK, YKT6, KCNIP2, EID2B, EDN3, PEDS1, LYRM2, OSBPL11, TNFAIP1, N4BP1, EXOG, FAM13B, CTSO, GANAB, CRBN, ING3, FAM117B, C1orf162, MISO1, RIMKLA, SPRR2A, INVS, SH3PXD2B, MRPS7, DCK, BCLAF3, CACNB4, ULK3, RSF1, IQCE, ZNF253, R3HCC1, SERTAD4, CACNA2D2, DHX34, SSPN, XYLT1, CCNB1, GRB10, PDGFA, ZNF664, FAM3B, SMC4, NIN, CD300LF, CLEC16A, ERLIN2, NDUFA12, CENPE, AP2B1, CUL3, GIPC1, RAI1, CLCNKB, TMEM121B, CACNA1D, RASSF6, MAGEF1, TMEM140, NRARP, ICE2, CLASP1, FOXP2, PLIN3, POLR2D, DCUN1D2, CARD6, HELZ, MMP11, TSPYL1, WASF1, GALNT13, SEMA3E, SLC1A3, INTS13, ZNF84, DCAF11, MBLAC2, PHF6, SBNO2, CCL13, ZFC3H1, NBL1, BRIP1, JKAMP, CASP8AP2, SIN3A, VAX2, TRIM62, IDH2, IL20RA, LY9, GSTM3, CPTP, CBX2, NIBAN2, HDAC2, IL15, PCNA, IL13RA1, DACT1, SELENOW, ALG9, AGAP1, SCMH1, COLGALT2, ARID4B, CCDC18, DNAJB2, CEACAM19, ARHGEF37, SLC38A1, DOP1B, CCDC141, PPIP5K2, ANKRD28, EGLN1, PPM1B, CCT3, C1orf198, ACSS1, PNMA8B, ZNF680, SIX4, DUSP14, LUC7L2, TRDMT1, ANKMY2, ZNF100, SFT2D3, PDPN, TEAD3, CELSR1, CD46, PAX6, DDX46, MPZL1, GNB1, CNOT10, BDKRB2, ADAP2, DNAJC21, ZNF461, ORC2, CD3E, CLDN10, NCAPD3, TMEM181, SMARCA2, CAP1, PGAM4, BICD2, EIF4B, TBC1D13, CLDND1, NKAPD1, DNAJC12, PODNL1, COL23A1, SYPL1, GET1, FBXO30, ZNF618, C1orf115, TOMM6, TPGS2, SOWAHC, HBS1L, REPIN1, PTCHD1, PTGER2, ASCC2, EPB41L4B, KIF13A, NDRG4, SKAP1, LCORL, SYBU, DGCR2, MRPS27, GALNT4, FOSL1, MRPL10, RTF1, CTSD, HACE1, HERC1, GOLGA1, PLEC, TMEM169, ZBTB33, THRA, CA12, PARM1, PTPDC1, PDE11A, PROC, PARVA, SMYD4, ITIH5, TENT5C, ACER3, JARID2, ZNF263, CPPED1, SYT1, PTER, SLC25A38, HIF3A, SPRYD3, SOX21, BUB3, ODF2L, SLC9A1, KIAA2013, MEX3A, IL31RA, MKRN2, FYRD1, NECAP2, CHFR, SLITRK6, NGLY1, NFAM1, ZNF568, VAV2, KYAT1, ARHGDIA, ZDHHC17, TBC1D15, STAU2, H4C8, MTF2, RAB11FIP4, POU2AF2, NPLOC4, AQP11, NFIA, CHIC1, ASTN1, KLHL21, PTAFR, ZNF347, TBC1D5, NMNAT1, CPSF6, LIN9, RFESD, HLF, SYTL3, CKS2, ACADSB, STX4, MAPK11, GFPT1, E2F6, PPM1L, HOMER2, GINS3, UVRAG, PPM1K, UBAC1, KYNU, SGO2, TNS4, WNK2, RAC1, CD160, HACD3, CCDC9, ABHD18, CD84, SLC35E2B, XRCC2, ZMYM6, DTL, CYP27C1, FCER1A, ALDH8A1, MMAA, GPR160, TLN2, CYP26B1, DNAJC5, FBXO45, TEPSIN, ATXN1, SLC25A42, C6orf89, LRP11, ERO1B, DCAF5, TSPAN14, CPT2, NBN, RIC3, ARMC8, GLRX3, KIF1B, KRT14, PHKA1, UBR7, MET, ALG2, ABCF2, ATP9B, ADCYAP1R1, TFR2, MAFK, KDR, C1orf226, PELI2, ERCC8, MAP4K2, MAP7D3, SMAD2, IFT70A, CAST, FMR1, CSRNP3, THUMPD1, ACOT11, VANGL1, CASQ2, NUDCD3, PTRH2, ASB7, ELFN2, ARVCF, ANKS1B, ACTR1A, ZNF747, ACP1, GLB1, TAF5, CDC6, CCT4, ZNF619, LDLRAD2, TSC22D2, ERG, DEPDC1B, ZBTB7A, CFAP251, ARHGAP24, APPL1, FCGR3B, CHN2, DSP, LSG1, SRPX2, RPS6KA4, ANKRD13B, CLDN14, GALE, ARL5A, TADA2B, SSTR2, ATXN7L1, DMD, USP47, SLA, RTN4R, NIPAL4, TRIM58, TSTD2, ARMCX5, DOHH, PWWP2A, FAM169A, NRP1, RABEP1, MAGI1, RAB14, PTK7, PITPNM1, CLEC2D, JPH1, NAGK, RAD21, MACROH2A2, ENTREP1, BEX2, TSPOAP1, ATP8B1, BMPR1B, HS6ST2, RFC5, PCGF3, ZNF768, PLCL2, TIPE3, RHBDF2, PSIP1, ACTR3B, IP6K1, MTA2, RNASEH1, C2CD2, PRUNE1, SIM2, GREB1, TUBAL3, FXYD6, THAP9, C8orf33, NT5C2, NACC1, ZNF695, DRG2, BSDC1, KBTBD11, NAV1, RAP2B, SNAP91, RCOR3, NAB1, CD69, TFDP2, DDHD2, NDUFA5, LIMA1, CCDC150, PAXIP1, SLC35E4, GLRX5, MIB1, TMEM87A, DBF4, PKN1, FZR1, SAE1, LRP6, FXR1, POC1B, SBK1, PIGM, MCM2, PTPN18, TMEM81, EPM2AIP1, SHTN1, PIK3AP1, ATXN7L2, RBMS3, VDR, PHACTR4, COL4A1, ZNF711, B3GAT1, CDK5RAP2, TPX2, BBS12

Column: 12859_2016_1219_MOESM5_ESM.xlsx-KICH-NodeName
Genes (687): GABRA2, EFHC1, RHOBTB2, IFT81, ASCC1, MPZL1, ITGB8, EPB41L4A, UBAC2, ACTN4, PKN3, GAS7, RADX, CSDE1, FTCD, CREB3L4, GDI1, ST3GAL1, ZNF217, GLB1L2, HAT1, PTPRJ, MBP, RHOT1, NUDT16, TRIT1, IFT88, PDZD7, VASH2, GALNT10, DYNC1LI2, CCND3, ACSF2, SLC35F3, SEMA6D, PCARE, ASB8, PRDM4, DCAF17, IDS, CLUL1, PNMA3, KCTD15, ASS1, TTL, CAMK2A, SUCLA2, ACSS2, TDRKH, CLIC4, PAK1, TEX264, DHRS1, PPT2, CLSPN, SRSF11, MED31, FADD, STIM1, STX12, SORT1, ADM2, CFAP44, FXR1, NFATC4, RAB11B, PADI2, MDM4, ABRACL, PXMP2, CTNNBIP1, UBE2E3, CAMKK2, PPIL6, ZNF784, IPO9, TSPAN3, CHST6, ALDH1B1, TRIM52, ZNF69, SH3KBP1, CR1, PPME1, EMID1, HAUS5, DAB2, HTR1F, ZNF490, MYO5B, MORN3, FBF1, APCDD1, OGFOD1, PHACTR1, SMIM24, CHERP, SPDYE1, SSU72, FUT8, TYW1, DYNLT2, ANKRD23, SNX30, ACACB, TMEM267, DGKZ, PDLIM2, PFN4, GALK1, PKDREJ, SETD4, FAM216A, MBNL1, NSMCE3, VRK3, KRT19, PSD4, NT5E, RNF146, MASP1, BIN1, ECE2, ROBO3, EIF4G3, SEC61A2, CUX1, TMEM45B, ZNF738, CEP97, RNF152, DSG2, ALDH3B1, TRPC6, TUBA1A, ALDH18A1, SEPTIN8, SNX19, MAN2A2, PACSIN1, DNAH6, ACSS3, RTKN, SPRY3, ENO2, TTLL6, SYTL4, TRIM46, HDDC2, DSN1, PFKFB3, DUSP4, E2F3, PLOD2, IER5L, SLFN13, TOLLIP, GEMIN6, ATP5IF1, ESPL1, TIMELESS, HMGCL, PHTF1, LYSMD1, CFAP298, RFWD3, SHMT2, GPRASP3, GDAP2, OMA1, SETDB2, CDS2, ADH6, BCL2, TK1, SLC35E2B, SLC25A3, PGGT1B, ZSCAN2, DHRS13, ZDHHC16, OLR1, GCNT2, CCL28, CRIPT, SPOPL, SMIM3, IRX5, PRF1, ABCA3, PCGF6, SLC68A1, SIKE1, XPR1, GRHL2, YTHDC1, P3H3, DTNA, MGME1, PRR5, ELOVL5, SLC26A4, TRIM63, ZYG11A, AMPH, AGO3, ENTPD7, TRDMT1, ESYT1, PDE4D, DSP, RPA2, MUS81, ABCC6, APCDD1L, ICA1L, CNPY4, ZSWIM4, ZDHHC3, HECTD2, KL, RAB11FIP3, EIF4EBP2, ETV5, CLINT1, RHPN2, MEGF8, SLC5A10, NRM, PLEKHA8, TTC38, MET, NHERF1, PLEKHH1, TNS1, UBE4A, CDKL2, CASC3, VWA5A, SLC15A2, ODR4, SKA2, SNX2, HSPA12A, PPIL1, SGIP1, CCDC51, ALDOC, THAP3, EXOSC1, FCHSD1, TSPAN8, CENPO, TBCK, TLCD3A, NT5M, ABT1, ATAD2, RMND1, NFS1, MGAT5B, CBX2, SHF, CAMK2G, CLIP2, TTC23L, RUNX1, SCRN1, FOXO1, RASGRF1, DHCR24, COASY, PSMD5, SORD, SUSD6, FHDC1, HNF4G, RTTN, SCG5, PTTG1IP, IL10RB, C19orf12, PDLIM5, CEACAM21, KAT5, CDH15, METTL8, RAD51C, NPC2, SNRNP27, TRIM45, LGI2, FGFR4, FAM20A, SPTBN4, NOL3, CLEC16A, SPAG17, TMEM150A, STKLD1, NFATC3, RASA4, PDE4DIP, SLC12A6, CIAO1, RHOD, LOX, GMPPA, IL1RAP, SAXO2, MCM3, STUM, TRIM14, PARVB, KCTD21, ZNF311, PARN, POFUT2, YAF2, NSL1, CCDC6, RNF144B, VSIG10, PPP3R1, IL32, GLO1, ZER1, ERBB3, ODF2L, MYLK3, GDPD1, PPP1R9A, SENP3, PIP4K2A, RNASEH2B, MAK16, HOXD10, ANP32E, CDNF, CNIH3, TMUB2, LDAF1, UGT1A9, SHISA4, RASSF4, SEMA3B, ADAP2, TRPM3, PIGC, KCNAB2, GSTM2, TMEM220, ZNF620, ATMIN, USP24, RRAS2, DHX30, SLC30A8, ILDR1, DCPH1, PEG3, WDFY2, RNF24, COL4A4, CNPY3, CNP, CDCA7L, BMPR1A, TSLP, ATP6V1B2, SLC30A7, CTSB, TBC1D1, GREB1L, PKIB, PLEKHG7, CA12, CPSF4, BRWD1, WHR1, CARD6, FAM161A, SPATS2L, CFAP92, THBS4, GFER, RASSF2, IQSEC2, SUCLG2, TTC7A, IL11RA, CIDEB, RUFY2, DNM3, AGPAT4, ZRANB2, TMPPE, UNK, SAPCD2, BRME1, RB1, PPP1R3F, ARHGEF5, GGT6, ZNF300, SMAD2, NSD2, ZNF326, ELMOD3, MXRA8, FOXP1, SMYD5, STK32C, CACNB4, MATN1, SAMD3, IMP3, PTK6, CELSR2, PROM2, RPS6KL1, POPDC3, ZCCHC4, DPP10, SLC8A1, MATR3, HCN3, SEPTIN4, ST7L, ARRB1, S100A6, CCDC74B, HES2, SLC2A1, TMEM63C, XYLB, SCN11A, SCYL3, KCNJ12, PDHA1, PRPF3, SAMD12, CCDC150, MLPH, DNMT3B, GATAD1, ALG6, MYL3, NHSL3, GLOD5, PFKFB4, KCTD17, DNASE1L2, ITPR2, PPARGC1B, LDLRAP1, STK40, STRIP2, CCDC85C, GRIP2, TAF1C, TSEN2, UNC5D, CASP10, CLDN16, DEPDC1B, SGK3, FBXO28, DNAH17, SLC39A14, PEG10, GART, SPG7, DMC1, MNT, TMEM97, FLOT1, TJP1, OSBPL6, TNPO2, KHDC4, PNPLA3, GABRG1, ZFTA, PRCD, ZNF334, ABCG4, IRAG1, DOHH, TMPRSS2, MAPK4, AIDA, MINPP1, AIF1L, GRB10, DDX52, PANX2, CCNP, CCBE1, SLC3A1, MFSD11, RAD18, FBXO21, TOP3A, ZNF776, AOPEP, SLC35D2, ATXN7L3, SSBP2, KLHL3, STX16, ZFP36L1, PNRC2, NRXN3, GK, TIMCC, KIAA0513, TSPAN9, PRLR, MSI1, ARL17A, PAX6, LMO4, RTKN2, PREPL, PRPSAP1, RUNDC1, CDC14A, PNMA2, PPP1R13B, MME, RSAD1, MPP3, UBN2, PIK3R3, DOCK11, PDGFC, TMTC2, SLC8B1, GRIN3A, C8orf34, EEF1E1, STEAP2, PRAF2, DNAJC10, UBE2G1, MTHFD1, SANBR, METAP2, ATXN7L1, AGMAT, CCDC171, GLB1L3, LDAH, GALNT18, FZD9, DLG3, TEX14, UCHL5, RGL2, PLEKHG2, ZDHHC8, INSR, SLC5A6, TFAP2E, SLC6A12, GTF2H1, SNRK, COIL, CPNE1, CCDC77, STYK1, NUDT3, TSSK6, SLC2A13, PDXP, TPMT, PKD2, GPAT4, SLCO3A1, MFNG, YPEL1, IYD, PCDHGA9, RIPOR3, C1orf115, DAGLA, C15orf62, RAB27A, AMIGO3, LPIN2, PAX8, SLCO2B1, ARHGAP29, TTLL5, KIF3B, NSF, DNAJC12, RAD54L, HOXB9, DIDO1, RIOK1, KIZ, PTPN9, STK32A, ATPAF2, SLC43A3, MYO5C, CSRNP3, JADE1, GPR180, TMEM169, GOT2, ADGRL2, ZFYVE1, PRR3, TRIM5, UGT1A6, STX3, GCNA, ORAI2, EID2B, TRIB3, UBQLN4, NUP93, RHOBTB1, CECR2, DOCK8, GPATCH2, MAFB, SLC4A7, FGF13, FAHD1, ZDBF2, PDSS1, ERLIN1, SNTA1, SYNE2, CCN1, L3MBTL4, VDR, ITGA10, PHLDB1, FOXQ1, ATP1B1, MYO3B, OSBPL3, IRX3, DNAI4, KLHL14, CEP72, DARS1, TBL1XR1, BNIP3L, UBTD1, NUP43, TAF1D, MYEF2, TUBD1, HOXD11, IGF2BP1, TMEM79, RUFY1, PRPSAP2, TMEM176A, ST3GAL2, SACK1A, IBTK, H3-3B, EYA2, HSPA4L, MUC15, PPT1, SPSB2, PDK1, AKAP13, ATP1A1, ST7, ZFP37, NUDT4, APLP2, CERKL, ARHGAP32, RAD1, WNK4, TNFSF12, ATAT1

Column: 12859_2016_1219_MOESM5_ESM.xlsx-LIHC-NodeName
Genes (971): IFIT5, PCMT1, APOL6, GUCY1B1, UGT1A9, TTYH2, TCF7L1, CNOT6L, PIK3R3, DNAJA1, ARIH2, LYRM4, AGPS, RALB, LARGE1, PPP3CB, EIF1AX, CACNB3, RPAP2, TMOD3, MINDY4, USP16, FANCA, SLC31A1, HEG1, SEMA4D, GLS, LMBR1, PDCD6IP, EPAS1, XPO4, TMEM47, ITPRIP, IGFBP2, SMYD2, FBXO28, IRF2BP2, MARVELD1, TGFBR3, TBC1D10A, ANKRD44, UBA6, ZHX1, TMEM223, FABP4, PTPN22, UCKL1, FBXW7, DCDC2, CDK4, PCDHGA12, CLOCK, FCHO2, CPT2, CTBP2, STXBP4, PGAP2, ANKRD13D, TDRP, P2RY13, CLEC16A, COX19, NFIB, TTC27, UBXN2A, AAGAB, MYO1C, MVB12B, PHACTR4, TSPAN32, NAA50, BTNL9, PIGZ, PALM2AKAP2, NCBP1, PKNOX1, FOXA2, MEST, EIF4EBP2, ZNF681, BET1L, SMCHD1, AGO1, THAP5, WASF3, HSDL2, ARPC1A, TRIM62, STAM2, DSN1, ADGRL2, BECN1, GMIP, PEAR1, ATP6V0E2, PITPNA, SERAC1, ZNF706, CMBL, MAP3K7, KPTN, AGO3, VAMP7, YKT6, GPC3, MR1, PDLIM5, DENND4B, GID8, ZNF207, EGLN1, PECAM1, MTDH, MAD2L1, PTPRB, GBP4, MLPH, RAP1GAP2, TRAPPC10, BTN3A3, RAB22A, PDE7A, EIF4A3, KCNK6, GPR155, CHD8, MBLAC2, DIPK2B, PPP1R12B, MIF4GD, NDN, MAPK13, MRPS26, XTBD1, E2F1, ADGRA2, STXBP5, MAVS, SYNE4, MAN2B1, C1orf210, CAPN10, RPS20, TMED2, TREX1, HDX, F8, PTPN2, RABL2A, DDOST, PRR5L, PBXIP1, SEPTIN6, CPXM2, KIF5B, RGS7BP, GPSM3, LRTOMT, SNX4, MCRIP1, CYTH4, APOBEC3H, TSPAN18, COTL1, LSM4, GLI1, VOPP1, RPL8, MYO1E, LMO2, CD58, KLF11, GPC6, PRELID3A, TANC2, NR3C1, HCK, PDCL, SFMBT2, GREM2, ZNF766, TMEM64, PRR3, POMT2, OSBPL5, SYNGR3, ABHD13, BPNT2, SDC2, TRPM8, STN1, ZNF521, UBASH3B, ZNF740, UBE2W, MDFIC, CXCL16, PLA2G5, FAS, ARHGAP30, GPRC5B, RBMX, ZNF431, SYNPO2, S1PR5, TRIM38, WRNIP1, LZTS1, ZDHHC12, TUBD1, NUP205, GIMAP1, DHODH, MIB1, ITSN1, UBE2J1, LIN52, ITPKB, APOBEC3D, MTMR2, CTNNBIP1, TAPBP, SVEP1, SLC45A4, ZNF337, POLD1, LCP1, SLC66A3, DNPH1, NLN, ZNF563, HEXD, INTS7, BDH1, RPP21, PAK6, PTGFR, CAND1, MAPK6, CYB5D2, MFSD1, UNC119B, GPR143, ZNF69, ZNF772, PDZK1IP1, RNGTT, SHISAL1, COL4A4, KIAA1143, PLAA, PCNX2, TMEM184B, ZNF25, PLCB1, ZNF469, CYREN, ADAMTS2, ALDH18A1, TGFB1, RUSF1, HTT, PRKCD, ARIH1, BCL11B, VAMP2, MIGA2, RAB40C, ZNF318, CYLD, SPATS2L, ZMAT5, ARHGEF10, DOK1, PDGFRB, IGF2, SRPK2, ZNF831, ESAM, JDP2, KLHL6, STK3, TMCO4, ELFN2, FKBP4, AMFR, MGAT4A, VANGL1, VPS13C, TBC1D13, GM2A, ATP13A1, ABCB4, NEDD8, CLINT1, ABI2, SPTBN2, CMTR1, DMKN, GSK3B, DMGDH, KALRN, GPAA1, TEX261, IRAG1, CHD3, CENPL, FRY, ZZEF1, ORAI2, SUV39H1, DSEL, BTN2A1, PGAM1, NGFR, CD207, GOLM2, SIDT1, SLC2A13, SLC25A20, ATP10A, NAT9, ARL1, DNAJA3, KYNU, TMEM26, PLS3, NCEH1, GRK5, RNF213, TMEM231, TMEM41B, CANX, ARNT2, USP32, BCKDHB, LIMD2, ARAP3, SIX5, RAB2A, SSU72, AP1G1, SCO1, PRDM15, ANO5, TARBP2, PRKCZ, PABIR1, SMAP1, PAM, PLXNC1, CENPN, DYRK1B, NAP1L1, VCAN, TYMS, BAG1, RILPL2, MMRN2, GTF2IRD2, USP7, NADK2, NCAPH2, CEP43, ATG4A, TNPO2, ARHGAP39, TBC1D24, RAD23B, PEA15, BMF, HEYL, RGL2, CNTNAP1, PTK7, EIF4G3, COG2, LSM14B, PLEKHG1, AMPD3, TRAF5, SENP3, POMGNT1, NIPSNAP2, PRRG4, NBEAL2, SLC75A1, ATG7, ZNF678, B4GALT2, CPNE2, SPTLC3, SYNJ2, ENG, OAF, MAPK14, LDHD, PDE6G, BTBD3, RFX3, STRIP1, CBX7, BMPR2, VPS41, RGS14, AGTPBP1, HS2ST1, TIFAB, FERMT3, ANKRD37, TMEM135, CSF2RA, UCHL5, RIT1, PDE2A, GASK1B, SH2D3C, EIF4B, PAFAH1B1, FILIP1L, TESMIN, CHST11, SIGLEC10, AFF4, MAPDA, IL1RAP, PDLIM7, PDZD4, SEPHS1, TPCN1, WDR47, ZFP14, KIF21B, DNAJC22, ZC3H10, THAP8, TNFRSF19, POMZP3, ZSCAN22, AHSG, DIPK2A, FMNL1, TMOD2, APOLD1, ACAD11, BCORL1, PRPF38A, SCML4, ARHGDIB, ZBTB8A, ISOC1, MAP3K20, ETNK1, DNAJC27, DENND5B, DDX20, EPHA4, FRS2, SLC2A4RG, FBN1, EPB41L4A, COL4A1, RAB14, IPO5, CRK, AHCYL1, SELPLG, PPP3CA, ZDHHC23, ITGAX, DCN, DLC1, NUB1, TM6SF1, SENP5, SETDB2, ADCY4, STON1, JAG2, GPD1L, ARHGEF18, SEC14L5, MID2, CPSF1, CAV2, AKT2, GDA, MRTFB, LAMP2, CAMKK2, KLHL24, N4BP3, TXLNA, RAPGEF3, CXCR3, NCAPD2, PHKG2, SGSM2, SALL1, ZNF423, SIKE1, CCDC9B, RPS23, GALNT18, FEZ2, TNFSF4, ZNF514, ZRANB3, TRIM4, MYO5B, CYP2U1, CPXM1, SULT1E1, MEN1, SSNA1, JAK2, SEPTIN8, HCLS1, DTNA, DPH3, FLT1, HECA, FBXL19, PPP1R16B, CYRIB, ARPC5, LAMA2, RAPGEFL1, EIF2AK4, INTS10, CD34, PLXNB1, CAP2, HMGCL, EPHA3, ANKRD13A, XPR1, RCSD1, WDR91, MANEA, CAST, MYO1D, SHTN1, GAS1, CNRIP1, AGBL5, SCARA3, SIT1, B2M, FHOD1, MYOM2, MTARC2, HPRT1, MADD, HNF1A, IRAK1, ZFAND1, PIGS, FMOD, APLNR, FBLN5, USP10, ZNF468, RHNO1, RPL35A, CEP152, CALHM2, RBM14, EXOC8, CELF2, HLF, SUSD6, SERBP1, ZNF35, PHKB, CHST10, IVD, C18orf21, USP33, MLLT3, ENTPD1, GLRX, LGSN, PRDM2, ATPAF1, DORIP1, PPM1M, RPP30, DBNDD1, TIMM50, EMG1, MGLL, DNASE2, EMCN, GIMAP2, GPR68, HK2, FOXJ2, IPO7, CACNB1, ABCC5, PFKP, GPR132, AKT3, PTAR1, SOX12, PGGT1B, CDCA7, ID4, PFN2, SUSD1, CD3E, R3HCC1L, PRKX, MTMR11, TAB3, KIZ, XYLT1, CCDC88A, CLCN5, DNAJC16, NALCN, MOSPD1, GATD1, CERKL, PLXNA1, PDLIM2, MNS1, PTBP3, FEM1C, TMEM88, FGF2, AFAP1, GARIN2, GATA6, PRPF3, EIF4E3, GINM1, ARHGEF2, BST2, CYYR1, RNF32, THBS2, PRKCQ, C4orf33, TMEM170B, SUCLG2, GRK3, IKBKE, SRPK1, FTO, FST, RHOJ, FKBP11, ITGA5, DGKQ, BMX, NDFIP2, MYO10, DHFR, OBSCN, ZNF526, PTEN, RCBTB1, REXO4, DENND2B, IL18R1, NFASC, JAML, ZNF844, UGT1A1, MMGT1, PODXL, KCTD11, LY9, WNK3, TTC9, ADCY7, SFXN3, SIM2, CDH5, SNTB2, AAK1, TLCD5, BCAP29, OSBP, SYT11, SH3BGRL2, IDS, ARHGAP31, UCP3, ESF1, SP100, DMXL1, WASL, MEGF8, SSBP2, FNIP1, TFEC, IFNGR2, RHOU, DISC1, FAM168B, PDGFC, TBL1X, NT5C3A, SLA, AKR7A2, FOXP1, MTCH1, ZWINT, MARK2, DBNDD2, NDUFC2, TAL1, VPS53, MAZ, PTGR3, ZSCAN2, TRIM5, SCRN1, ZIK1, GMPR, LIN54, CPNE3, MPZL2, ENPEP, UCP2, C21orf91, CACNA1C, AK2, SIRPB2, KIF3A, LIG1, CYP2B6, VASH1, PIGU, TNFSF13, PDGFB, ERG, CHST14, GOLGB1, RAP1GDS1, CNDP2, TIMM17A, ALDH1A1, SCAP, CPEB4, MAP9, PXDN, TRPC4AP, STAT6, MTMR9, LRRFIP1, SLC4A4, NHLRC3, HDGFL3, MFRP, LRRC73, UBE2K, ZDHHC18, ARL15, ACVRL1, INSR, LATS2, CD93, DAG1, ALG13, ZNF48, RPL35, XAF1, SLC17A5, IRGQ, RHEBL1, SMOC2, RNF7, ING5, RALGAPB, CLIP4, ZKSCAN4, ANKS6, SNX18, LRRC27, PTPN6, RNASEH2C, OTULINL, GNG12, GIMAP6, ARHGAP11A, LDB2, TRMO, PRMT2, EFR3A, GRB2, DNM1L, C7, UBTD2, CSNK1A1, EFNB2, ITSN2, EDNRA, TIMP3, SLC25A36, GPR55, NSMAF, SAR1A, PIK3IP1, THBS3, RNF180, CLXN, TRANK1, VPS37A, SUV39H2, GRHL1, CHD9, MLF1, RPS6KA3, ABT1, ZNF473, ZNF408, SLC16A1, MPC2, DHX58, PTPN18, STBD1, SERPINC1, FMNL3, CPM, DOCK10, PARP3, GNAI3, ADCY3, LRRC32, CCDC93, GAL3ST1, AZIN1, CABIN1, RBM47, KLRD1, BMP8A, FGD3, CD40, SHROOM4, NRAS, R3HDM1, RIPOR3, ZFP3, P2RX4, DNAJC5, SLC4A5, PGM3, COL5A1, LILRB5, TRIM41, OSBPL3, NMUR1, CDK5RAP3, BTG1, SLC2A12, OTUD1, GABARAP, TNRC6A, MFAP3L, RASGRF1, LBH, FAM169A, ZNFX1, ASCC3, MECP2, SYNCRIP, SCARF1, MORF4L1, METTL6, ZFPM2, PCSK1N, FAM117B, LDLR, ADRA1B, PARP8, GLUD1, NCALD, KIAA0513, CCR5, PRELP, SSTR2, ZDHHC21, ST6GALNAC6, PATZ1, CACFD1, LNPEP, MAP3K4, DGKD, SV2A, NKD1, CALD1, SRC, NUP93, ARL2BP, E2F3, NETO2, ETV4, CD69, CCDC184, CLPTM1, SLAIN2, TNFSF8, GPATCH1, COL3A1, TPM3, SETD4, MFSD6, PNPLA6, TAGLN, LPAR2, LDLRAP1, TCF4, ARL3, LACTB2, PODN, EXOC6, STK10, STXBP6, ZNF160, MEF2C, ATOX1, ZBTB4, TRAFD1, PGD, CLDN23, PLPPR2, ANTXR1, TRIB2, PRKCI, FTSJ3, SLCO3A1, BSDC1, SRGAP1, POU6F1, SYAP1, ARFIP1, MYO5A, SLC17A4, SLC44A2, ANKFY1, NAV1, SEL1L, ATP1A3, PTPRM, DLG3, ATP8B3, SYNM, GINS3, SSC5D, TRIM33, ZSCAN20, PLD2, GRHPR, STRN4, CASD1, SECISBP2L, HNRNPU, PPP1CB, GPR146, ZKSCAN3, EHBP1L1, TRIM66, WDR72, ZNF516, PIK3CD, MEGF9, ZNF839
